Source: Rummagene, which extracts columns of genes from supplementary tables. Genes are given as human symbols even where the study used another organism, and not in the table's order.

Genes (5): DYRK1A DYRK1B HDAC9 MEF2D ZEB1
Column: JCMM-25-6082.nxml--Genes
Caption: Total RNA was isolated from U87MG cells by TRIzol reagent (Sigma). **1**  Table of primers used for quantitative PCRDYRK1AReverseDYRK1BHDAC9MEF2DZEB1β‐actin

Paper: PMC8256340
